Paper: PMC4228440
Gene lists read by software from the paper's tables and supplementary files (Rummagene). Names were converted to human gene symbols, whatever the organism studied; row order is not kept.

Column: 1471-2407-13-510-S1.xls-Table_3-Unnamed_3; 1471-2407-13-510-S3.xls-Table_3-Unnamed_3; 1471-2407-13-510-S2.xls-Table_3-Unnamed_3
Caption: All patients were tested for selected pathogenic mutations in BRCA**1**  Additional file 1: Table S1Primers used for amplification of relevant BRCA1 and BRCA2 fragments  Click here for file
Genes (10): BRCA2, CDKN2A, FGFR2, FLACC1, LSP1, MAP3K1, MMP2, PALB2, TERT, TOX3

Column: 1471-2407-13-510.nxml--Gene_a
Caption: The differences (p-value ≤ 0.031**4**)  The significant SNP associations with breast cancer considering allelic and Cochran-Armitage trend testsp -valueTERTFGFR2LSP1TOX3
Genes (8): BRCA2, CDKN2A, FGFR2, LSP1, MAP3K1, MMP2, PALB2, TERT
